Paper: PMC6872679
Source: Rummagene, which extracts columns of genes from supplementary tables. Genes are given as human symbols even where the study used another organism, and not in the table's order.

Column: fmicb-10-02615.nxml--Name
Caption: the GAPDH gene taken as the internal standard. The primer sequences are shown in **Table 1**  Primers used in QRT-PCR analysis of IL-17 related genesIL-17AIL-17BIL-17CIL-17FCIKSTRAF6AP-1CXCL1CXCL2CXCL8GMCSFMUC5ACMMP1MMP3C/EBPβNF-κB
Genes (13): IL17C, CXCL8, MMP1, CSF2, MMP3, TRAF6, TRAF3IP2, IL17F, IL17B, IL17A, CXCL1, MUC5AC, CXCL2
